Paper: PMC7410836
Gene lists read by software from the paper's tables and supplementary files (Rummagene). Names were converted to human gene symbols, whatever the organism studied; row order is not kept.

Column: main.nxml--Symbol
Caption: In **Table 5**  Criteria Performances in terms of LVsD3PMSPMPMU
Genes (15): RPS19, RPS24, RPS21, RPS5, RPS23, PSMD1, RPS18, RPS15, RPS16, RPS13, RPS17, RPS20, PPP1CB, OCA2, TFF2
